Gene lists read by software from the paper's tables and supplementary files (Rummagene). Names were converted to human gene symbols, whatever the organism studied; row order is not kept.

Genes (14): DEK FOXC2 FZD7 HDGF IGF2BP3 ITGB1 LHPP MYC PKMYT1 SIRT1 SPHK2 USP14 YAP1 ZMYM1
Column: 12672_2024_Article_994.nxml-Table_1-mRNA

Genes (11): ALKBH5 FTO IGF2BP1 IGF2BP2 METTL14 METTL16 METTL3 VIRMA YTHDC2 YTHDF1 YTHDF2
Column: 12672_2024_Article_994.nxml-Table_1-m6A_regulators

Genes (6): ALKBH5 IGF2BP1 METTL14 METTL3 VIRMA YTHDF2
Column: 12672_2024_Article_994.nxml-Table_2-m6A_regulators

Paper: PMC11250764
